Paper: PMC12478228
Gene lists read by software from the paper's tables and supplementary files (Rummagene). Names were converted to human gene symbols, whatever the organism studied; row order is not kept.

Column: jpr-18-4959.nxml-Table_1-No
Genes (19): FAU, HTR1E, PSMD1, RPS13, RPS15, RPS16, RPS17, RPS18, RPS19, RPS20, RPS21, RPS23, RPS24, RPS25, RPS26, RPS27, RPS28, RPS29, RPS5
